Paper: PMC10776203
Source: Rummagene, which extracts columns of genes from supplementary tables. Genes are given as human symbols even where the study used another organism, and not in the table's order.

Column: zcad060.nxml--Official_HGNC_symbol
Caption: Melanoma vaccines (N = 2**1**)  Top 10 frequently used canvaxgens in CanVaxKB and their presence in three oncogene databasesPMELMLANACTAG1BCEACAM5ERBB2MUC1KLK3 (PSA)MAGEA3TP53CD80
Genes (9): CD80, CEACAM5, CTAG1B, ERBB2, MAGEA3, MLANA, MUC1, PMEL, TP53
